Source: Rummagene, which extracts columns of genes from supplementary tables. Genes are given as human symbols even where the study used another organism, and not in the table's order.

Genes (10): AKT1, EGFR, ESR1, GSK3B, KDR, MMP9, PARP1, PGR, PTGS2, SRC
Column: pharmaceuticals-18-00453.nxml-Table_1-Protein-Compound

Paper: PMC12030293
